Paper: PMC8749957 (part 1 of 3)
Gene lists read by software from the paper's tables and supplementary files (Rummagene). Names were converted to human gene symbols, whatever the organism studied; row order is not kept.

Column: pr1c00743_si_002.xlsx-Figure_2A-Unnamed_2
Caption: pr1c00743_si_002.xlsx
Genes (805): AAMP, AASDHPPT, ABCF1, ACADVL, ACAP1, ACAT2, ACIN1, ACOT7, ACTB, ACTG1, ACTN1, ACTN4, ADISSP, ADPRHL1, ADRM1, AEBP2, AGRN, AHNAK, AHSA1, AK2, AKAP12, AKAP8, ALCAM, ALDOA, ALDOC, ALPK2, ALYREF, AMOTL1, ANLN, ANP32A, ANP32B, ANP32E, ANXA1, ANXA5, APEH, APOL2, APP, APRT, ARCN1, ARF5, ARFGAP2, ARGLU1, ARHGAP18, ARHGDIA, ARID4B, ARK2N, ARL6IP1, ARL6IP4, ARPC3, ARPP19, ATAD3B, ATP5F1A, ATP5F1D, ATP5IF1, ATXN2L, B2M, BABAM1, BAG2, BAG3, BASP1, BAX, BCAR1, BCL2L15, BCLAF1, BICD2, BID, BLOC1S2, BRK1, BSDC1, BTF3, BTF3L4, BUD31, C1QBP, CACYBP, CALB2, CALCOCO2, CALD1, CALR, CALU, CANX, CAP1, CAPNS1, CAPRIN1, CAPZA1, CAPZB, CAST, CAVIN1, CAVIN2, CBX1, CBX3, CBX5, CCDC124, CCDC50, CCDC86, CCN1, CCT2, CCT4, CCT5, CCT6A, CCT7, CCT8, CD44, CDC37, CDC42, CDC5L, CDV3, CENPF, CEP170, CETN2, CETN3, CFL1, CFL2, CHCHD4, CHMP1A, CHMP4A, CHMP4B, CHMP5, CHORDC1, CIRBP, CKAP2, CKB, CLIC1, CLIC4, CLIP1, CLTA, CLTB, CLU, CMPK1, CNBP, CNN2, CNN3, CNOT10, CNOT3, COA4, COA7, COL1A1, COL4A1, COL4A2, COL5A1, COL6A1, COL6A2, CORO1C, COTL1, COX17, COX4I1, COX5B, COX6B1, CPPED1, CPSF6, CRELD2, CROCC, CSDE1, CSKMT, CSRP2, CST3, CTDP1, CTNNA1, CTNNB1, CTSS, CTTN, CTTNBP2NL, CWC15, CYCS, DBI, DBN1, DBNL, DCTN1, DCTN2, DCTPP1, DDX17, DDX6, DEK, DENR, DFFA, DHPS, DIABLO, DIAPH1, DLG1, DLGAP5, DLST, DNAJA1, DNAJA2, DNAJB1, DNAJB11, DNAJB4, DNAJC7, DNAJC8, DNAJC9, DNTTIP2, DPY30, DPYSL3, DRAP1, DSTN, DTD1, DUT, DYNC1I2, DYNC1LI1, DYNC1LI2, ECI1, EDF1, EEA1, EEF1B2, EEF1D, EEF1G, EEF2, EFHD2, EIF2S1, EIF2S2, EIF3A, EIF3B, EIF3G, EIF3H, EIF3I, EIF3J, EIF4A3, EIF4B, EIF4EBP1, EIF4G1, EIF4H, EIF5, EIF5B, ELAVL1, ELOC, ENAH, ENO1, ENO2, ENSA, EPB41L2, EPB41L3, EPS15L1, ERC1, ERH, ERP29, ERP44, ESF1, ETF1, EWSR1, EZR, FABP5, FAF1, FAM120A, FAM184A, FAM50A, FARSA, FBLIM1, FH, FHL2, FKBP10, FKBP1A, FKBP4, FKBP9, FLII, FLNA, FLNB, FLNC, FN1, FOSL1, FOSL2, FRMD6, FSTL1, FUBP1, FUS, FXR1, G3BP1, G3BP2, G6PD, GAPDH, GBP1, GGCT, GIGYF2, GLO1, GMNN, GNS, GOLGA2, GOLGA3, GOLGA4, GOLGB1, GOLIM4, GPATCH11, GPI, GPNMB, GRB2, GRIPAP1, GRN, GRPEL1, GSN, GSS, GSTO1, GSTP1, GTF2F1, H4C1, HDGF, HDGFL2, HDLBP, HEBP2, HEXIM1, HGS, HMGB1, HMGB2, HMGB3, HMGN1, HNRNPA0, HNRNPA2B1, HNRNPA3, HNRNPAB, HNRNPC, HNRNPD, HNRNPDL, HNRNPF, HNRNPH1, HNRNPH3, HNRNPK, HNRNPL, HNRNPM, HNRNPR, HNRNPU, HNRNPUL1, HNRNPUL2, HOOK3, HP1BP3, HPRT1, HSP90AA1, HSP90AB1, HSP90B1, HSPA4, HSPA5, HSPA6, HSPA8, HSPA9, HSPB1, HSPD1, HSPE1, HSPH1, HTATSF1, HUWE1, HYOU1, HYPK, ICAM1, IFIT3, IGBP1, IGF2R, IKBKG, ILF3, INA, INHBA, IPO5, IQGAP1, IRGQ, IST1, ITGB1, ITGB5, JPT1, JUN, JUP, KARS1, KCTD10, KHDRBS1, KHSRP, KIAA1143, KIF1A, KIF4A, KIF5B, KIFC1, KPNB1, KRT18, KTN1, L1CAM, LAMB1, LAMC1, LAMP1, LAP3, LARP4, LARP4B, LASP1, LDHA, LDHB, LGALS1, LIMA1, LMNA, LMNB1, LMNB2, LPP, LRRFIP1, LRRFIP2, LSM12, LSM14A, LUC7L, LUC7L2, LUC7L3, LUZP1, MACF1, MAGED1, MAGED2, MAN2B1, MANF, MAP1B, MAP4, MAP7D1, MAP7D2, MAPK1IP1L, MAPRE1, MAPRE2, MARCKS, MARCKSL1, MAT2A, MATR3, MAX, MCFD2, MCM3, MDH1, MDH2, MEA1, MESD, MFAP1, MIA3, MIER1, MKI67, MLPH, MORC3, MPRIP, MSN, MT1F, MTAP, MTPN, MVP, MYDGF, MYH10, MYH9, MYL6, MYL9, NAA10, NAA50, NACA, NAP1L1, NAP1L4, NASP, NDE1, NENF, NEXN, NHERF1, NME1, NMT1, NNMT, NOAZFP, NONO, NPC2, NPM1, NRDC, NSFL1C, NSRP1, NUCB1, NUCB2, NUCKS1, NUCLEOLIN, NUDC, NUDCD3, NUMA1, NUP93, OLA1, OPTN, OTUB1, OTUD6B, P3H1, P4HB, PA2G4, PABPC1, PABPC4, PABPN1, PAFAH1B1, PALLD, PALM2AKAP2, PARK7, PARP1, PARVA, PAWR, PBDC1, PCBP1, PCBP2, PCM1, PCNA, PCNP, PCNT, PDAP1, PDCD5, PDCD6IP, PDCL, PDCL3, PDIA3, PDIA4, PDIA6, PDLIM1, PDLIM5, PEA15, PEBP1, PEG10, PEPD, PFDN1, PFDN2, PFDN4, PFDN5, PFDN6, PFN1, PGD, PGK1, PHAX, PHB2, PHF14, PHF6, PHGDH, PHLDB1, PHLDB2, PHPT1, PIN1, PIN4, PKM, PLEC, PLIN3, PLS3, PML, PNISR, PNN, POLE3, POLR1G, PPA1, PPIA, PPIB, PPIL4, PPL, PPM1G, PPME1, PPP1R12A, PPP1R18, PPP1R9B, PPP4R2, PPP6R3, PRDX1, PRDX3, PRDX4, PRDX6, PRKAR1A, PRKCSH, PRRC2C, PSAP, PSMA1, PSMA4, PSMA6, PSMA7, PSMB6, PSMB7, PSMC1, PSMC2, PSMC3, PSMD10, PSMD2, PSMD3, PSMD4, PSMD7, PSMD9, PSME1, PSME2, PSME3IP1, PTGES3, PTMA, PTPN12, PTPRK, PURB, PWP1, RAB7A, RABEP2, RAD21, RAD23B, RAI14, RALY, RAN, RANBP1, RANBP3, RBBP4, RBBP5, RBBP6, RBM10, RBM39, RBM8A, RBPMS, RCHY1, RCN1, RCN3, RDX, RHOA, RIF1, RLIG1, RNF181, RNF2, RNF20, RNH1, RPL22, RPL6, RPLP2, RPS12, RPS28, RPS3, RPSA, RRBP1, RRM2, RRP15, RSF1, RTF2, RTN4, RUVBL2, S100A10, S100A11, S100A13, S100A6, SAE1, SAFB, SAFB2, SARNP, SART1, SBDS, SCAF11, SCOC, SCP2, SCRN1, SDF4, SDHA, SEC13, SEPTIN11, SEPTIN7, SEPTIN9, SERBP1, SERF2, SERPINH1, SF1, SF3A1, SF3A3, SF3B1, SF3B2, SF3B4, SFN, SFPQ, SGTA, SH3BGRL, SH3BGRL3, SH3GL1, SH3KBP1, SKP1, SLC1A5, SLC2A1, SLC3A2, SMARCC1, SMARCC2, SMARCE1, SMC2, SMC4, SMNDC1, SND1, SNRNP70, SNRPA, SNRPB2, SNRPD2, SNRPD3, SOD2, SON, SP100, SPAG7, SPAG9, SPARC, SPTAN1, SPTBN1, SQSTM1, SRP14, SRP9, SRRM1, SRRM2, SRSF1, SRSF2, SRSF3, SRSF4, SRSF6, SRSF7, SSB, SSRP1, STAM, STAT1, STAU1, STIP1, STMN1, STMN2, SUB1, SUGT1, SUMO1, SUMO2, SWAP70, SYAP1, SYNCRIP, TACC1, TACC3, TAF7, TAGLN, TAGLN2, TALDO1, TARS1, TAX1BP1, TAX1BP3, TBCA, TBCB, TBL1XR1, TCEA1, TCEAL4, TCOF1, TCP1, TERF2IP, TES, TFG, THBS1, THRAP3, THUMPD1, TIA1, TIMM8B, TIMP1, TIPIN, TJP2, TKT, TKTL2, TLN1, TMA7, TMF1, TMSB4X, TNC, TOP2A, TP53BP1, TPD52, TPD52L2, TPI1, TPM1, TPM3, TPM4, TPR, TPT1, TPX2, TRA2B, TRAFD1, TRAPPC3, TRIM25, TRIM28, TRIR, TSC22D2, TTC1, TUBB, TUBB4B, TUFM, TUFT1, TWF1, TWSG1, TXLNA, TXN, TXNDC12, TXNDC17, TXNDC5, TXNL1, UBA1, UBAP2L, UBE2A, UBE2C, UBE2E2, UBE2R2, UBE2S, UBE3A, UBR7, UBXN1, UBXN7, UCHL1, UCHL3, UHRF1, USP11, USP14, UTP14A, VASP, VCL, VCP, VIM, WARS1, WDR12, WTAP, XRCC5, YAP1, YARS1, YBX1, YBX3, YTHDF2, YWHAB, YWHAE, YWHAG, YWHAH, YWHAQ, YWHAZ, ZC3H18, ZEB1, ZFAND3, ZFAND5, ZFAND6, ZNF428, ZNHIT6, ZPR1, ZRANB2, ZYX

Column: pr1c00743_si_002.xlsx-Figure_2A-Unnamed_6; pr1c00743_si_002.xlsx-Figure_2B-Unnamed_2
Caption: pr1c00743_si_002.xlsx
Genes (846): AAMP, ACADVL, ACAP1, ACAT2, ACIN1, ACTB, ACTG1, ACTN1, ACTN4, ADD1, ADISSP, ADPRHL1, ADRM1, AGRN, AHNAK, AHSA1, AK2, AKAP12, AKAP8, ALCAM, ALDOA, ALPK2, ALYREF, AMPH, ANLN, ANP32A, ANP32B, ANP32E, ANXA1, ANXA5, APEH, API5, APOL2, APP, APRT, ARCN1, ARF4, ARFGAP2, ARGLU1, ARHGAP18, ARHGDIA, ARK2N, ARL6IP4, ARPP19, ATAD3B, ATP5F1A, ATP5F1B, ATP5F1D, ATP5IF1, ATXN2L, B2M, BAG2, BAG3, BASP1, BAX, BCAR1, BCL10, BCL2L15, BCLAF1, BICD2, BID, BIN1, BLOC1S2, BRK1, BSDC1, BTF3, C1QBP, C9orf78, CACYBP, CADM1, CALB2, CALCOCO2, CALD1, CALR, CALU, CANX, CAP1, CAPN2, CAPNS1, CAPRIN1, CAPZA1, CAPZB, CAST, CAVIN1, CAVIN2, CBFB, CBX1, CBX3, CBX5, CCDC12, CCDC124, CCDC50, CCT2, CCT4, CCT5, CCT6A, CCT7, CCT8, CD2AP, CD44, CDC37, CDC42, CDC5L, CDKN2AIP, CDV3, CENPF, CEP170, CETN3, CFL1, CFL2, CHCHD4, CHD4, CHMP4A, CHMP4B, CHMP5, CHORDC1, CHTOP, CIAPIN1, CIRBP, CKAP2, CKB, CLIC1, CLIC4, CLIP1, CLTA, CLTB, CLU, CMPK1, CNBP, CNN2, CNN3, CNOT10, CNOT12, CNOT3, CNPY2, COA7, COL1A1, COL4A1, COL4A2, COL5A1, COL6A1, COL6A2, COLGALT1, COPZ1, CORO1C, COTL1, COX17, COX6B1, CPNE1, CPOX, CPPED1, CPSF6, CRELD2, CROCC, CSDE1, CSE1L, CSKMT, CSRP2, CST3, CTNNA1, CTNNB1, CTNND1, CTSS, CTSZ, CTTN, CTTNBP2NL, CUL4B, CYCS, DAB2, DBI, DBN1, DBNL, DCTN1, DCTN2, DCTN3, DCTPP1, DDX6, DEK, DENR, DFFA, DHPS, DIABLO, DLG1, DLGAP5, DLST, DNAJA1, DNAJA2, DNAJB1, DNAJB4, DNAJB6, DNAJC7, DNAJC8, DNAJC9, DNTTIP2, DPY30, DPYSL3, DR1, DRAP1, DSTN, DTD1, DUT, DYNC1I2, DYNC1LI2, ECI1, EEA1, EEF1B2, EEF1D, EEF1G, EEF2, EFHD1, EFHD2, EIF2S1, EIF2S2, EIF3A, EIF3B, EIF3G, EIF3H, EIF3I, EIF3J, EIF4A3, EIF4B, EIF4EBP1, EIF4G1, EIF4H, EIF5, EIF5B, ELAVL1, ELOC, ENAH, ENO1, ENSA, EPB41L2, EPB41L3, EPS15, EPS15L1, ERC1, ERH, ERP29, ERP44, ESF1, ETF1, EWSR1, EZR, FABP5, FAF1, FAM107B, FAM120A, FAM184A, FAM50A, FARSA, FBLIM1, FH, FHL3, FKBP10, FKBP1A, FKBP4, FKBP9, FLII, FLNA, FLNB, FLNC, FN1, FOSL1, FOSL2, FRMD6, FSTL1, FTH1, FUBP1, FUS, FYCO1, G3BP1, G3BP2, GAPDH, GATAD2A, GBP1, GBP2, GIGYF2, GLO1, GLRX5, GMNN, GNS, GOLGA2, GOLGA4, GOLGB1, GOLIM4, GOLM1, GOPC, GPATCH11, GPI, GPNMB, GRB2, GRIPAP1, GRN, GRPEL1, GRSF1, GSN, GSS, GSTO1, GSTP1, GTF2E1, GTF2F1, H4C1, HDGF, HDGFL2, HDLBP, HEBP2, HEXB, HEXIM1, HGS, HMGB1, HMGB2, HMGB3, HMGN1, HNRNPA0, HNRNPA2B1, HNRNPA3, HNRNPAB, HNRNPC, HNRNPD, HNRNPDL, HNRNPF, HNRNPH1, HNRNPH3, HNRNPK, HNRNPL, HNRNPM, HNRNPR, HNRNPU, HNRNPUL1, HNRNPUL2, HOOK3, HP1BP3, HPCAL1, HPRT1, HSP90AA1, HSP90AB1, HSP90B1, HSPA4, HSPA5, HSPA6, HSPA8, HSPA9, HSPB1, HSPD1, HSPE1, HSPH1, HTATSF1, HUWE1, HYOU1, HYPK, ICAM1, IFIT3, IGBP1, IGF2R, IK, IKBKG, ILF3, IMPDH2, INA, INHBA, IPO5, IQGAP1, IRGQ, ITGB1, ITGB5, JPT1, JUN, JUP, KCTD10, KHDRBS1, KHSRP, KIAA1143, KIF15, KIF1A, KIF4A, KIF5B, KIFC1, KPNA2, KPNB1, KRI1, KRT18, KTN1, L1CAM, LAMB1, LAMC1, LAMP1, LARP4, LARP4B, LASP1, LDHA, LDHB, LGALS1, LIMA1, LMNA, LMNB1, LMNB2, LPP, LRRFIP1, LRRFIP2, LSM14A, LUC7L, LUC7L2, LUC7L3, LUZP1, LZTFL1, MACF1, MAD1L1, MAGED1, MAGED2, MAN2B1, MANF, MAP1B, MAP4, MAP7D1, MAP7D2, MAPK1IP1L, MAPRE1, MARCKS, MARCKSL1, MAT2A, MATR3, MAX, MCFD2, MCM2, MCM3, MDH1, MDH2, MEA1, MESD, MFAP1, MIER1, MKI67, MLPH, MME, MORC3, MPRIP, MSN, MT1F, MTAP, MTPN, MVP, MYCBP, MYDGF, MYH10, MYH9, MYL6, MYL9, NAA10, NAA50, NACA, NAP1L1, NAP1L4, NASP, NDE1, NENF, NEXN, NFU1, NHERF1, NMD3, NME1, NMT1, NNMT, NOAZFP, NONO, NPC2, NPM1, NSFL1C, NSRP1, NUCB1, NUCB2, NUCKS1, NUCLEOLIN, NUDC, NUDCD3, NUMA1, NUP54, NUP93, OCIAD1, OGFR, OLA1, OPTN, OTUB1, P3H1, P4HB, PA2G4, PABPC1, PABPC4, PABPN1, PACSIN2, PAFAH1B1, PAICS, PALLD, PALM2AKAP2, PARK7, PARP1, PARVA, PAWR, PBDC1, PCBP1, PCBP2, PCM1, PCNA, PCNP, PCNT, PDAP1, PDCD5, PDCD6IP, PDCL, PDCL3, PDIA3, PDIA4, PDIA6, PDLIM1, PDLIM5, PDLIM7, PEA15, PEBP1, PEG10, PEPD, PFDN1, PFDN2, PFDN4, PFDN5, PFDN6, PFN1, PGD, PGK1, PHAX, PHB2, PHF6, PHGDH, PHLDB1, PHLDB2, PHPT1, PIN1, PIN4, PKM, PLEC, PLIN3, PLS3, PML, PNISR, PNN, POLA1, POLE3, POLR1G, PPA1, PPIA, PPIB, PPIL4, PPL, PPM1G, PPME1, PPP1CB, PPP1R12A, PPP1R18, PPP1R9B, PPP2R1A, PPP4R2, PPP6R3, PRDX1, PRDX2, PRDX3, PRDX4, PRDX6, PRKAR1A, PRKCSH, PRRC2C, PSMA4, PSMA6, PSMA7, PSMB4, PSMB6, PSMB7, PSMC2, PSMC3, PSMC4, PSMD1, PSMD11, PSMD2, PSMD3, PSMD4, PSMD6, PSMD7, PSMD9, PSME1, PSME2, PSME3IP1, PTGES3, PTMA, PTPN12, PTPRK, PWP1, RAB21, RABEP2, RAD21, RAD23B, RAI14, RALY, RAN, RANBP1, RANBP3, RBBP4, RBBP5, RBBP6, RBM10, RBM39, RBM8A, RBPMS, RCN1, RCN2, RDX, REXO2, RIF1, RLIG1, RLIM, RNF114, RNF181, RNF20, RNPS1, RPA1, RPL22, RPLP2, RPS12, RPS19, RPS28, RPSA, RRBP1, RRM2, RRP15, RRP9, RSF1, RTF2, RTN4, RUVBL1, RUVBL2, S100A10, S100A11, S100A6, SACS, SAE1, SAFB, SAFB2, SARNP, SART1, SBDS, SCAF11, SCP2, SCRN1, SDE2, SDF4, SDHA, SEC13, SEPTIN11, SEPTIN7, SEPTIN9, SERBP1, SERF2, SERPINB2, SERPINH1, SF1, SF3A1, SF3A3, SF3B1, SF3B2, SF3B4, SFN, SFPQ, SGTA, SH3BGRL, SH3BGRL3, SH3GL1, SH3KBP1, SKP1, SLC1A5, SLC1A6, SLC3A2, SLC4A1AP, SMARCC1, SMARCC2, SMARCE1, SMC2, SMNDC1, SNAP23, SND1, SNRNP200, SNRNP70, SNRPA, SNRPB2, SNRPD2, SNRPD3, SNRPF, SOD2, SON, SP100, SPAG7, SPAG9, SPARC, SPTAN1, SPTBN1, SQSTM1, SRI, SRP14, SRP9, SRRM1, SRRM2, SRSF1, SRSF2, SRSF3, SRSF4, SRSF6, SRSF7, SRSF9, SSB, SSBP1, SSRP1, STAM, STAT1, STAU1, STIP1, STMN1, STMN2, STRAP, SUB1, SUGT1, SUMO1, SUMO2, SWAP70, SYF2, SYNCRIP, TACC1, TACC3, TAF7, TAGLN, TAGLN2, TALDO1, TARDBP, TARS1, TAX1BP1, TAX1BP3, TBCA, TBCB, TBL1XR1, TCEA1, TCEAL4, TCOF1, TERF2IP, TES, TFG, THBS1, THRAP3, THUMPD1, TIA1, TIMM8A, TIMM8B, TIPIN, TJP1, TJP2, TKT, TLN1, TMA7, TMF1, TMSB4X, TNC, TOP2A, TP53BP1, TPD52, TPD52L2, TPI1, TPM1, TPM3, TPM4, TPR, TPT1, TPX2, TRA2B, TRAFD1, TRAPPC3, TRIM28, TRIR, TSC22D2, TTC1, TUBB, TUBB4B, TUFM, TUFT1, TWF1, TWSG1, TXLNA, TXN, TXNDC12, TXNDC17, TXNDC5, TXNL1, UBA1, UBA2, UBAP2L, UBE2A, UBE2C, UBE2L3, UBE2M, UBE2R2, UBE2S, UBR7, UBXN1, UBXN7, UCHL1, UCHL3, UHRF1, UPF1, USP11, USP14, USP15, UTP14A, VASP, VBP1, VCL, VCP, VIM, WARS1, WTAP, XRCC5, XRCC6, YAP1, YARS1, YBX1, YBX3, YTHDF2, YWHAB, YWHAE, YWHAG, YWHAQ, YWHAZ, YY1, ZC3H13, ZC3H18, ZEB1, ZFAND3, ZFAND5, ZFAND6, ZNF207, ZNF428, ZNHIT6, ZPR1, ZRANB2, ZYX

Column: pr1c00743_si_002.xlsx-Figure_2B-Unnamed_6
Caption: pr1c00743_si_002.xlsx
Genes (696): AAMP, AASDHPPT, ACADVL, ACAP1, ACTB, ACTG1, ACTN1, ACTN4, ACTR3, ADISSP, ADPRHL1, ADRM1, AHNAK, AKAP12, ALDOA, ALPK2, ALYREF, ANLN, ANP32A, ANP32B, ANP32E, ANXA1, ANXA3, ANXA5, ANXA6, APEH, APOL2, APP, APRT, ARCN1, ARFGAP2, ARGLU1, ARHGDIA, ARK2N, ARL6IP4, ARPC3, ATP5F1A, ATP5F1B, ATP5F1D, ATP6V1F, ATXN2L, B2M, BAG2, BAG3, BAG6, BAX, BCAR1, BCL10, BCLAF1, BICD2, BLOC1S2, BRK1, BSDC1, BSG, BTF3, BTF3L4, C1QBP, CACYBP, CALB2, CALCOCO2, CALD1, CALR, CALU, CANX, CAP1, CAPNS1, CAPRIN1, CAPZA1, CAPZB, CAST, CAVIN1, CAVIN2, CBX3, CBX5, CCDC124, CCDC50, CCDC6, CCT2, CCT4, CCT5, CCT6A, CCT6B, CCT7, CCT8, CD2AP, CD44, CDC37, CDH19, CDK6, CDV3, CENPF, CEP170, CFL1, CHMP4A, CHMP4B, CHMP5, CHORDC1, CIRBP, CKB, CLIC1, CLIC4, CLIP1, CLTA, CLTB, CLU, CNBP, CNN2, CNN3, CNOT10, COA7, COL1A1, COL4A2, COL5A1, COL6A1, COL6A2, COPB1, COPRS, CORO1B, CORO1C, COTL1, COX17, COX6B1, CPPED1, CPSF6, CRKL, CROCC, CSDE1, CSKMT, CSRP2, CST3, CTDP1, CTNNA1, CTNNB1, CTTN, CTTNBP2NL, CUL4B, CYCS, DARS1, DBI, DBN1, DCTN1, DCTN2, DCTPP1, DDX5, DEK, DENR, DFFA, DHPS, DLST, DNAJA1, DNAJB1, DNAJB4, DNAJC7, DNAJC8, DNAJC9, DPYSL3, DR1, DSTN, DUT, DYNC1I2, DYNC1LI1, DYNC1LI2, EEA1, EEF1B2, EEF1D, EEF1G, EEF2, EIF2B2, EIF2S1, EIF2S2, EIF3A, EIF3B, EIF3G, EIF3H, EIF3J, EIF4A1, EIF4A3, EIF4B, EIF4EBP1, EIF4G1, EIF4H, EIF5B, EIF6, ELAVL1, ELOC, ENO1, ENO2, ENSA, EPB41L2, EPS15L1, ERH, ERP29, ERP44, ETF1, EWSR1, EZR, FABP5, FAF1, FAM120A, FAM184A, FAM50A, FARSA, FBLIM1, FH, FHL3, FKBP10, FKBP1A, FKBP4, FKBP9, FLNA, FLNB, FLNC, FN1, FOSL1, FOSL2, FSTL1, FUBP1, FUS, G3BP1, G3BP2, GAPDH, GART, GBP1, GIGYF2, GLO1, GLOD4, GMFB, GMNN, GNB1, GNS, GOLGA4, GOLGB1, GPATCH11, GPI, GPN1, GRB2, GRIPAP1, GRN, GRPEL1, GSTO1, GSTP1, H4C1, HDGF, HDGFL2, HDLBP, HEXB, HEXIM1, HMGB1, HMGB2, HMGB3, HMGN1, HNRNPA2B1, HNRNPA3, HNRNPAB, HNRNPC, HNRNPD, HNRNPDL, HNRNPF, HNRNPH1, HNRNPH3, HNRNPK, HNRNPL, HNRNPM, HNRNPR, HNRNPU, HNRNPUL1, HNRNPUL2, HOOK3, HPCAL1, HPRT1, HSP90AA1, HSP90AB1, HSP90B1, HSPA4, HSPA5, HSPA6, HSPA8, HSPA9, HSPD1, HSPE1, HSPH1, HYOU1, HYPK, ICAM1, IDH1, IFIT3, IGBP1, IKBKG, ILF3, IMPDH2, INA, IPO5, IRGQ, ITGAV, JPT1, JUN, KATNAL2, KHDRBS1, KHSRP, KIAA1143, KIF15, KIF23, KIF2A, KIF4A, KIF5B, KIFC1, KLC1, KPNA2, KPNB1, KRT18, KTN1, LAMB1, LAMC1, LARP4, LARP4B, LASP1, LDHA, LDHB, LGALS1, LGMN, LIMA1, LMNA, LMNB1, LMNB2, LRRFIP1, LRRFIP2, LSM5, LUC7L2, LUZP1, LZIC, MAFF, MAGED1, MAGED2, MAN2B1, MANF, MAP1B, MAP4, MAPRE1, MAPRE2, MARCKS, MAT2A, MATR3, MCFD2, MCM3, MCM4, MCM6, MDH1, MDH2, MEA1, MIX23, MLPH, MPRIP, MSN, MT1F, MTAP, MTPN, MYDGF, MYH9, MYL6, MYL9, NAA10, NAA50, NACA, NAP1L1, NAP1L4, NAPA, NASP, NCBP2, NDE1, NDUFV2, NENF, NFU1, NHERF1, NLN, NMT1, NNMT, NONO, NPC2, NPM1, NSF, NSFL1C, NUCB1, NUCB2, NUCLEOLIN, NUDC, NUDCD3, NUMA1, OBI1, OLA1, OPTN, OTUB1, OTUD6B, P4HB, PA2G4, PABPC1, PABPC4, PABPN1, PAFAH1B1, PALLD, PALM2AKAP2, PARK7, PARP1, PARVA, PAWR, PBDC1, PCBP1, PCBP2, PCM1, PCNA, PCNT, PDAP1, PDCD10, PDCD5, PDCD6IP, PDCL, PDCL3, PDIA3, PDIA4, PDIA6, PDLIM1, PDLIM5, PDXK, PEBP1, PEPD, PFDN1, PFDN2, PFDN4, PFDN5, PFDN6, PFN1, PGD, PGK1, PHAX, PHB2, PHLDB2, PHPT1, PIN1, PKM, PLEC, PLEKHO2, PLIN3, PLS3, PML, PNN, PPA1, PPIA, PPIB, PPL, PPM1G, PPME1, PPP1CA, PPP1R12A, PPP1R18, PPP2R1A, PPP3R1, PPP4R2, PRDX1, PRDX2, PRDX3, PRDX4, PRDX6, PRKAR1A, PRKCSH, PRMT1, PRRC2C, PSMA1, PSMA4, PSMA5, PSMA6, PSMA7, PSMB7, PSMC2, PSMC3, PSMC4, PSMD2, PSMD4, PSMD7, PSMD9, PSME1, PSME2, PSME3IP1, PTGES3, PTMA, PWP1, QKI, RAB21, RABEP2, RAD21, RAD23A, RAD23B, RAI14, RALY, RAN, RANBP1, RANBP2, RANBP3, RBBP4, RBBP5, RBM39, RBM8A, RCN1, RCN2, RCN3, RDX, RIF1, RLIG1, RNF181, RNF20, RNH1, RPA1, RPLP2, RPS12, RPS28, RPSA, RRBP1, RRM2, RRP15, RTF2, RUVBL1, RUVBL2, S100A10, S100A11, S100A6, SAE1, SAFB, SAFB2, SARNP, SART1, SART3, SBDS, SCOC, SCP2, SCRN1, SDE2, SDHA, SEC13, SEPTIN11, SEPTIN7, SERBP1, SERPINB2, SERPINH1, SF1, SF3A1, SF3A3, SF3B2, SF3B4, SFN, SFPQ, SGTA, SH3BGRL, SH3BGRL3, SH3GL1, SH3KBP1, SKP1, SLC3A2, SMARCC1, SMARCE1, SMC3, SMC4, SMNDC1, SND1, SNRNP200, SNRNP70, SNRPA, SNRPB2, SNRPD2, SNRPD3, SNRPF, SNX3, SOD2, SON, SPAG9, SPARC, SPART, SPTAN1, SPTBN1, SQSTM1, SRP14, SRP9, SRRM2, SRSF1, SRSF2, SRSF3, SRSF6, SRSF7, SRSF9, SSB, SSRP1, STAT1, STAU1, STIP1, STMN1, STMN2, SUB1, SUMO1, SUMO2, SWAP70, SYNCRIP, TACC1, TACC3, TAGLN, TAGLN2, TALDO1, TAX1BP1, TBCA, TBCB, TBL1XR1, TCEA1, TCEAL4, TCP1, TERF2IP, TES, TFG, THBS1, THRAP3, THUMPD1, TIA1, TIMM13, TJP2, TKT, TLN1, TMA7, TMF1, TMSB4X, TNC, TNPO1, TP53BP1, TPD52L2, TPI1, TPM1, TPM3, TPM4, TPR, TPT1, TPX2, TRA2B, TRAFD1, TRIM25, TRIM28, TSC22D2, TUBB, TUBB4B, TUFM, TWSG1, TXLNA, TXN, TXNDC12, TXNDC17, TXNDC5, TXNDC9, TXNL1, UBA1, UBAP2L, UBE2A, UBE2C, UBE2L3, UBE2N, UBE2R2, UBE2S, UBR7, UBXN1, UBXN7, UCHL1, UCHL3, UFM1, UHRF1, USP14, VASP, VBP1, VCL, VCP, VIM, VPS35, WARS1, WDR12, WTAP, XRCC5, XRCC6, YAP1, YARS1, YBX1, YTHDF2, YWHAB, YWHAE, YWHAG, YWHAH, YWHAQ, YWHAZ, ZC3H15, ZEB1, ZFAND3, ZFAND5, ZNF326, ZPR1, ZRANB2, ZYX

Column: pr1c00743_si_002.xlsx-Figure_3C_CV-Unnamed_10
Caption: pr1c00743_si_002.xlsx
Genes (236): A2M, ACAN, ACP5, ADAM10, ADAM9, ADAMTS1, ADGRG6, AEBP1, AGRN, ALDOA, ANXA1, APLP2, APOD, APOE, APP, ATF6, ATP6AP2, AZGP1, B2M, B4GALT1, B4GALT5, B4GAT1, BGN, BMP1, C1R, C1S, CALR, CALU, CCN1, CCN2, CD109, CD44, CD74, CDH2, CFI, CFL1, CGREF1, CHRDL1, CHST11, CLIC1, CLSTN1, CLTC, COCH, COL18A1, COL19A1, COL1A2, COL4A1, COL4A2, COL5A2, COL6A1, COL6A2, CRIM1, CSF1, CSPG4, CST3, CTHRC1, CTSA, CTSB, CTSC, CTSD, CUTA, DAG1, DNAJB11, DNAJB9, ECM1, EMILIN1, ENO1, ENPP2, ERO1B, ERP29, FAM3C, FAT1, FGFBP2, FKBP1A, FLNA, FLRT3, FLT1, FN1, FST, FSTL1, GALNT2, GANAB, GAPDH, GDF15, GGH, GLG1, GPC1, GPC6, GPNMB, GRN, GSN, HAPLN1, HAPLN3, HEXA, HEXB, HLA-A, HLA-C, HLA-G, HMCN1, HNRNPA2B1, HSP90AA1, HSP90AB1, HSP90B1, HSPA13, HSPA5, HSPA6, HSPA8, HSPG2, HTRA1, HYOU1, ICAM1, IFI30, IGF2R, IGFBP2, IGFBP3, IGFBP4, IL1RAP, IL6ST, INHBA, ITIH5, ITM2B, JAG1, KIAA0319L, L1CAM, LAMA1, LAMA4, LAMB1, LAMB2, LAMC1, LDHA, LDHB, LDLR, LGALS1, LGALS3BP, LGMN, LMAN2, LMNA, LOXL2, LOXL3, LOXL4, LPL, LTBP3, LUM, MET, MFAP2, MGP, MIA, MINPP1, MMP1, MMP2, MMP8, MRC2, MYDGF, NID1, NOTCH1, NRP2, NUCB1, NUCB2, OAF, OLFML3, OS9, P4HA2, P4HB, PAM, PCDH1, PCOLCE, PCOLCE2, PDIA3, PDIA4, PDIA6, PFN1, PGK1, PI15, PKM, PLAT, PLOD1, PLOD3, PLTP, PPIA, PPIB, PPID, PPT1, PRDX1, PRKCSH, PRNP, PROCR, PROS1, PRSS23, PSAP, PTGFRN, PTPRF, PTPRS, PTX3, PVR, QSOX1, RAN, S100A6, SCRG1, SDC4, SDF4, SEMA3A, SEMA7A, SERPINA3, SERPINE2, SERPINF1, SFRP1, SLC3A2, SOD3, SPARC, SPOCK1, SPON2, SPP1, SRPX, SUMF2, TAC1, TGFBI, THBS1, TIMP1, TIMP2, TIMP3, TNC, TPI1, TPP1, TXNDC5, TYRO3, UTS2, UXS1, VASN, VGF, VIM, VWA1, YBX1, YWHAB, YWHAE, YWHAG, YWHAZ

Column: pr1c00743_si_002.xlsx-Figure_3D-Unnamed_5
Caption: pr1c00743_si_002.xlsx
Genes (139): A2M, ACTB, ACTG1, ADAMTS13, AEBP1, AHCY, ALDOA, ALDOB, ALDOC, AOC3, APOC3, APOM, ASS1, ATIC, B4GALT5, B4GAT1, BHMT2, C1QTNF3, C2, C3, C6, C8B, CACNA2D1, CAP1, CAT, CFL1, CHAD, CHD4, CLEC11A, COL1A1, COL1A2, COL2A1, COL6A1, COTL1, CTSC, EEF2, EMILIN1, EML2, ENO1, ENO3, ENPP2, F10, F13A1, FAM53C, FAP, FLNA, FMOD, FN1, FSIP2, GALNT2, GANAB, GAPDH, GDI2, GPX3, GSN, HAPLN1, HAPLN3, HGD, HLA-C, HPD, HSP90AA1, HSP90AB1, HSPA6, HSPA8, IGF2R, IGFALS, IL1RAP, IL6ST, LAMB1, LAMC1, LCAT, LDHA, LDHB, LGALS3BP, LOXL2, LOXL4, LPL, LRP1, MAN2B1, MAPRE2, MDH1, MMP2, MRC2, NBEA, NID1, NSD1, OAF, OGN, OLFML3, PCOLCE, PDIA3, PGAM1, PGK1, PKM, PLAT, PLEK, PLOD1, PLOD3, PPIA, PPID, PRDX1, PRDX2, PRDX4, PRSS23, PYGL, RAN, RBP4, RGN, RIC1, RSF1, RSU1, SERPINA3, SERPINC1, SERPINE2, SERPINF1, SERPINH1, SPARC, SRPX, TAGLN2, TGFBI, TGM3, THBS1, THBS4, TIMP3, TLN1, TNC, TSPYL2, TUBA4A, TUBB, VASN, VCL, VNN1, VNN2, WDR1, YWHAB, YWHAE, YWHAG, YWHAQ, YWHAZ
